Paper: PMC9065897
Source: Rummagene, which extracts columns of genes from supplementary tables. Genes are given as human symbols even where the study used another organism, and not in the table's order.

Column: main.nxml--Gene
Caption: SYBR Green master mix was used with the primers to replicate cDNA given in **Table 8**  Primers sequences and target genes for SYBR green RT-PCRPepT1APNSGLT1GHrIGF-ISOD1CATHMGCRFASGAPDH
Genes (8): ANPEP, CAT, FAS, GAPDH, HMGCR, IGF1, SLC5A1, SOD1
